Paper: PMC12802218
Source: Rummagene, which extracts columns of genes from supplementary tables. Genes are given as human symbols even where the study used another organism, and not in the table's order.

Column: mbio.01738-25-s0001.pdf-9-S_N
Genes (19): FAU, HTR1E, PSMD1, RPS13, RPS15, RPS16, RPS17, RPS18, RPS19, RPS20, RPS21, RPS23, RPS24, RPS25, RPS26, RPS27, RPS28, RPS29, RPS5
